Gene lists read by software from the paper's tables and supplementary files (Rummagene). Names were converted to human gene symbols, whatever the organism studied; row order is not kept.

Genes (31): RAI1, GNAS, NTRK2, MC4R, IFT172, MC3R, BBS1, LZTFL1, BBS12, ADCY3, SDCCAG8, BDNF, BBS9, MKS1, BBIP1, SH2B1, PCSK1, SIM1, NCOA1, ALMS1, TTC8, TRIM32, CEP290, IFT74, LEPR, WDPCP, POMC, MKKS, BBS10, CPE, KSR2
Column: 41366_2022_1139_MOESM1_ESM.docx-0-Supplementary_Table_1_Variant_Data_for_Study_Subjects_All_variants_are_heterozygous_1; 41366_2022_1139_MOESM1_ESM.docx-0-Supplementary_Table_1_Variant_Data_for_Study_Subjects_All_variants_are_heterozygous_2
Caption: a variant identified, 93 unique variants were reported in 34 different genes (Supplementary Table **1**)  Supplementary Table 1

Genes (20): MC4R, SIM1, RAI1, ALMS1, BDNF, ADCY3, GNAS, NTRK2, PCSK1, SH2B1, KSR2, POMC, PHF6, LEPR, NCOA1, TRIM32, CFAP418, LEP, CPE, MC3R
Column: 41366_2022_Article_1139.nxml--Gene
Caption: of individuals tested had at least one variant reported among the analyzed genes; 50 (**4**)  Gene variants by subject (N = 72). All variants are heterozygousBBS1MKS1ITF74TTC8TRIM32WDPCPBBS9aBBS9IFT172LZTFL1BBS9BBS12CEP290IFT74BBIP1aBBIP1CEP290ITF172BBIP1BBS10IFT174MKKSSDCCAG8TRIM32

Genes (8): BDNF, KSR2, NCOA1, MC3R, AR, SH2B1, RAI1, GNAS
Column: 41366_2022_Article_1139.nxml--Established_inheritance_in_OMIM

Genes (5): PCSK1, ADCY3, CPE, LEPR, ALMS1
Column: 41366_2022_Article_1139.nxml--Unnamed_4

Genes (14): BBS1, BBS9, IFT172, BBS10, MKS1, BBIP1, SDCCAG8, BBS12, TRIM32, MKKS, LZTFL1, CEP290, TTC8, IFT74
Column: 41366_2022_Article_1139.nxml--Unnamed_5

Paper: PMC9105591
